Paper: PMC12870190
Source: Rummagene, which extracts columns of genes from supplementary tables. Genes are given as human symbols even where the study used another organism, and not in the table's order.

Column: 12885_2025_15487_MOESM1_ESM.docx-0-Homologous_recombination
Genes (15): NBN RAD51D RAD50 RAD51 BARD1 ATM BAP1 BRIP1 RAD51C BRCA1 ABRAXAS1 PALB2 BRCA2 XRCC2 MRE11

Column: 12885_2025_15487_MOESM1_ESM.docx-1-Kangbuk_Samsung_Hospital
Genes (17): BARD1 MLH1 ATM BRCA2 CHEK1 CHEK2 PALB2 PMS2 BRCA1 MSH6 NBN MSH2 RAD51D RAD51C FANCF BRIP1 RAD50

Column: 12885_2025_15487_MOESM1_ESM.docx-1-Korea_University_Anam_Hospital
Genes (24): BRCA2 RAD50 RAD51C MLH1 BAP1 NBN CHEK2 BRCA1 FANCF RAD51 ATM ATR PARP1 MSH6 BARD1 MDC1 PALB2 GEN1 BRIP1 RAD51D XRCC2 MSH2 CHEK1 PMS2

Column: 12885_2025_15487_MOESM1_ESM.docx-1-Ulsan_University_Hospital
Genes (17): ATR CHEK1 BRCA2 ATM MLH1 NBN RAD51C PALB2 BAP1 MSH2 CHEK2 RAD51 BRCA1 RAD51D PMS2 MSH6 RAD50
